Paper: PMC5270616
Gene lists read by software from the paper's tables and supplementary files (Rummagene). Names were converted to human gene symbols, whatever the organism studied; row order is not kept.

Column: v1.xml-Table_1-Gene_symbol
Genes (28): APC CACNA1D CSMD2 CSMD3 CTNND2 DOCK2 DOCK3 DSCAML1 EP300 IL16 KRAS MTOR NRG1 PIK3CA PREX2 PTPRF RADIL RIMS2 RRBP1 SMAD2 SMAD4 SOX9 SRRM4 TP53 TPO TRRAP TUT7 UBR5

Column: v1.xml-Table_2-Gene_symbol
Genes (15): ACVR1B AMER1 APC CTNNB1 EDNRB FBXW7 GPC6 KRAS NRAS PIK3CA SMAD2 SMAD4 SOX9 TCF7L2 TP53
